Paper: PMC11991919 (part 2 of 3)
Source: Rummagene, which extracts columns of genes from supplementary tables. Genes are given as human symbols even where the study used another organism, and not in the table's order.

Column: 41556_2025_1642_MOESM6_ESM.xlsx-supt4_Mouse_EPI_TE_PE_DEG-GeneName
Genes (1859): ID3 PDCD2L PLPP1 AP2B1 STK24 CTNNA1 MLEC ACTL6A MCF2 TICRR TCF7L1 FBP2 RNASEH2A IFI30 SPR OTUB1 USE1 TEAD4 ATXN7 TXNDC5 P4HB SMS SPSB4 L2HGDH EFCAB10 TSEN34 UBALD2 KAT2A HAT1 ZMIZ1 SMC3 DDAH1 AMOTL2 SNX2 UBTF NDUFB6 COMMD3 TP53 SERPINE2 SLC25A5 TTC39B DCTPP1 NEK6 TMEM120A SYNJ1 PKIG YBX3 AP3S2 ACAT2 NR5A2 MORC4 HACD1 SETSIP APRT FBP1 POLR2E TP53BP2 GNAI2 HYOU1 FXR1 AGPAT4 HAVCR1 GULP1 RAB5C DNAJC7 LAMB1 CLIC4 HSPA4 PSMA1 PDGFA ARID5B AGPAT2 PSMC4 SLC26A2 ITPK1 LIMD1 DCAF17 DUSP6 ECI2 STMN3 ZMPSTE24 FOXQ1 ATP5F1D CHIC2 ZNF568 ALPL SOD1 DRAM1 HNRNPA3 LMNA SNRPD3 RAB11FIP4 BSG MYDGF GOLGB1 LGALS2 CDK1 PARP1 LDOC1 THEM4 LAPTM4A NOCT PLA2G12B NANOG DNAJC15 PSTK OCIAD1 RBPMS2 FABP3 SS18 PCGF5 FKBP4 RALBP1 EFHD2 EIF4A3 GABARAP CYB5B SLC7A8 CITED1 DRG1 SURF4 LGALS1 S100A10 MON1A GNG5 PTH1R NPPB DYNLL2 PLAC8 FAM168A MAP4K1 THYN1 PPIF GPA33 ATP2A2 DPPA3 UFL1 TUBB4B DDT DLGAP4 ACADM RCOR2 PLPP2 ATOX1 FOSL2 PIK3C2A EIF2S1 TPM4 PSMA3 RFK SERF2 SPINT1 C1QBP MRPL58 NASP TIGAR PAK2 GPX1 CCND3 UGP2 ARHGEF16 MAP4K4 HSPBAP1 PSMD12 USP16 PDLIM7 GNB2 IMPA1 SRSF11 GGTA1 DARS1 ANLN L3MBTL2 TIMP1 TMEM147 COPS7A TCF23 LRP10 ROMO1 UQCRH EEA1 CLDN4 USP48 GOLT1B COX7A2L MED28 CLTC COX5A EVA1A SRRT CNPY2 TTC7B ACTB CST3 JAKMIP1 BCOR CD63 TRIM43 UAP1 COX5B COTL1 IMPDH2 SLC25A4 NUPR1 CRIPTO SNRNP70 EIF6 PPP1CC ID1 ATG9A KRTCAP2 HES1 GCH1 F11R RPS13 CDX2 PABPC4 ZNF326 PRMT3 AMOT NME7 B3GNT5 PBDC1 SNW1 S100A11 NKX6-2 IDH1 TMED9 ELOVL6 MYO10 PIGP EPHX2 OSTC TJP3 ENPEP CAMK1 LPCAT4 FGFBP1 RLIM CALM1 LIFR COBL CCT2 HELLS PODXL DNASE2 BSPRY MAPK3 SLC35F6 COPB2 VAMP3 STARD8 CTSC EML1 PPIB UFM1 CALU COX10 KRT18 CRB3 ZNF292 PGA5 TEAD2 NPM1 DDX18 CALM2 REEP4 MTF2 CHKA CAPZB ATP6V1H TNKS2 U2AF1 WSB1 LURAP1L AHSA1 RREB1 RARG YIPF5 NOS1 LGALS4 YTHDF3 NME1 TMEM97 SRP19 TANC1 PRDX5 RAC1 TADA2A PRDM14 PIAS2 AKAP1 GEMIN6 ANKH PDZK1IP1 GPC3 NOSTRIN KCTD10 DOK2 SERPINH1 LIMK2 WWC2 PLP2 CD164 SUSD3 ANKRD37 ZBTB44 CGNL1 SPIC WTAP SERP1 MSC AKAP8 POLD2 HNRNPC FRS2 RAI1 ARF4 POLR2A CCNA2 ATP6V0E1 HIPK3 PSAT1 H1-0 ETV3 LGALS3 CHP1 RPP25 AIMP1 TMEM214 TDP2 SMIM11 GID8 CDH2 AHNAK SNRPF GORASP2 TJP2 DSC2 RPL41 STARD10 CALCOCO2 YIF1B TBC1D13 CNIH1 PHF20 PDCD6 ARPC1B ELF3 HESX1 ALDH18A1 SNRPC SNTB2 ARPC4 LGALS7 LPGAT1 HSP90AA1 ATRX AGPAT3 WDR45 COPS6 PSMC2 FTH1 PIGL FNDC3A PHC1 RRAGD DIMT1 EXOC3L1 DDR2 EFNB2 PSENEN PLA2G10 FLOT2 IDH3A NYNRIN B9D2 ESRP2 RACGAP1 USF1 TLK1 MSX1 SNX27 PPP1R9B SLC5A6 SRSF9 CTBP1 CDC42BPB SDHD SLC44A1 CEBPA CSTB SLC16A1 SMCO4 CPN1 PROSER2 ABHD14A ARFGEF1 RRBP1 MRPL2 CLNS1A RNF130 PLIN3 DPPA4 ANXA2 ABRACL RDX FGF10 MAZ PDIA3 ADAT2 NABP1 DAD1 FAM3C ERBB2 BLVRB RPL7L1 BCLAF1 RFLNB TCEA3 HOPX OST4 PCBD1 OSTF1 PGAM2 SPP1 TFDP2 SLC7A1 DCP2 PFKL TCF15 SPC24 FGD1 EXOSC5 DPPA5 CKAP4 CDCA7 ERP29 DMKN SLC31A1 DNMT3B LIPH STOML1 UNG SF3B5 LPL IFITM3 ANO6 MYL6 ELF5 METTL25 FBXO22 TECR RBM47 FBLN1 SDCBP GPRC5A SSR2 ENAH MRPS31 SYT9 SIK1 ELAVL1 LIN28A SNX18 PIN1 TINAGL1 PPIL1 RAB11FIP1 TRAF4 TCP1 CFAP57 MKRN1 FGF4 BEX1 COA7 LY6E NDUFC2 AIRE SF3B2 KDM2B ETS2 GAR1 VASP CCT7 TSR2 JARID2 SLC20A1 BRK1 PANK3 PTP4A2 RAE1 GTSF1L UBE2H ACER2 PSME2 CYB5A CUL2 SLC4A2 CMPK1 HMGN5 WDR77 YPEL2 SKI DEPTOR CNDP2 AP1S1 PTPRK PLOD2 ZCRB1 SGPP1 AUTS2 CELF2 BPTF GLIPR2 INTS3 IMPA2 VPS35 SLC1A3 ZFAND1 SLCO2A1 NOP58 HECTD1 RPP21 PFDN1 GLA CETN3 PLSCR1 MAGOH GCNT1 DSP SSBP4 RPE RAB11FIP5 PTMA AZI2 SH3BP5 GLO1 RASGRP2 EFS HK2 CBX1 CCND1 PECAM1 RTN3 CTH HERPUD1 CARHSP1 RNPEPL1 NDUFV2 IQSEC1 SAE1 ANKRD10 FMR1NB ZBTB7B SEL1L BOLA1 BMP8B RUVBL2 SYPL1 TNRC18 MTSS1 CBR1 LUC7L3 CFAP36 SATB2 ZDHHC21 SLC25A22 TIMM17B KTN1 FMNL3 AMN ARHGAP8 ATP1B1 SLC75A1 EPN1 AGRP PAK6 PRDX4 ARPC1A DUT TSPAN9 CUBN KYAT3 BRCA2 PMVK NDFIP2 SSR3 CHMP2B JUND PIM1 SLIRP NDUFA3 MORC3 LLPH PDCL3 CDCA3 ZSCAN10 GOLGA4 TFCP2L1 KDELR2 ADIPOR1 ODC1 ZDHHC12 MANF TRPS1 WDR26 HACD2 AAMDC IVNS1ABP JAK1 JMJD1C GEMIN2 KLF3 DSTN ARHGAP29 RPL36A SLC7A3 GSK3B B4GALT5 DUSP12 LIG1 SMPD1 FOLR1 BAG4 PSMD3 RPN1 PEG3 LAD1 HPF1 GAS6 CUL1 UBALD1 TOLLIP PSMB5 CAPZA1 TSR3 DNAJC21 PSMA6 CGN IGF2BP1 TRIM25 MFSD12 PACSIN3 ZFHX2 PSMB7 SH3BP1 USP24 WDR5 CKS2 SELENOS EFNA4 KDELR3 CNN2 CD82 GFPT1 CLN6 SELENOH MANBA GSN SAMM50 SPCS2 PMAIP1 FYTTD1 SPATS2 MBNL3 NFYB SFT2D2 ARHGDIA ACER1 TCL1A FOXD3 MSH6 SUPT16H SLC24A5 ATN1 GINS4 ATP5F1E GLRX3 STX7 POLR2J PFN1 N4BP1 WNT7B CERS2 MED21 APEX1 ADH5 RAB14 MFGE8 BCL2L14 SPCS1 DPM3 BEX4 PLCD1 SENP3 ZBTB10 TRIML2 ABHD14B WRAP53 RYK TXLNG SEC61A1 CDH1 HSPH1 RACK1 ABHD5 CIB2 CAPZA2 SCCPDH LUZP1 BTG1 LACTB2 CBFA2T3 NKTR MAPT SLC25A10 FRMD8 PRMT1 DBI KDSR INO80 PDZK1 PEX3 VGLL3 PDGFRA PSMA7 MRPL4 SLC25A13 DKKL1 EPRS1 NUCKS1 TSC22D4 LARP1B UBQLN2 MTFR1 RBM8A ZP3 MGA ATP6AP1 RBPJ TSN PRR5 WDFY1 CHMP4C PRPS1 ERF GGT1 ESRRB EIF1B PSMB6 SERBP1 EMC8 GMPPB AKAP9 SLC25A1 NFXL1 ARPC5 DNAJC3 SIDT2 ENPP1 TMEM50B BCAT1 SMARCAD1 INO80E LAMC1 ZC3HAV1 SLC35B1 CHCHD1 EPCAM UBQLN4 BLMH CYP2S1 CTSB SMC5 PSIP1 NPC2 MYBBP1A RBMS1 MIF MRPL40 MCM5 FKBP1A FAM151A CCDC12 TUBB6 ATP6V1A TPD52 GCAT AP1G1 ZC3HC1 UTF1 TFEC TMEM62 SGK1 GINS1 CENPE RPL39L CRELD2 ZMAT2 HDAC1 PSMD14 AP2M1 MYO1D OGDH DCAF12 MTCH2 TIPARP ANKRD13A PATL2 MCAT TFEB WWC1 PRKCSH RCOR1 PDCD2 CEBPZOS ACTG1 EGFL7 TPST2 PRKAB1 CANX LACTB HTRA1 POLR2C ARHGAP10 STARD4 PSMA5 LAMTOR3 DUSP14 BMP4 JAM2 SALL4 OXCT1 APELA BAG5 NCBP2AS2 PSMD7 ACOT2 ZIC3 RBMXL2 SPI1 SLC28A3 SUGT1 MCUR1 MIF4GD MRPL21 GSTO1 ZNF444 DAG1 POLR2G CCT5 SUSD6 PHLDA3 EPHA4 GDPD5 RDM1 TP53I11 ASAH1 TXNL4A STT3B SNX30 ETV5 UBA2 DHFR JOSD2 RBPMS TMBIM6 DTL GLOD4 CREG1 SYNGR1 TRA2A PEX7 FKBP3 NFU1 SH3BGRL2 PCGF6 WDR45B CCT3 MYO6 XBP1 FMNL2 MAP1LC3B LSR GNB1 RPIA PLOD3 RPL10A BOLA3 B9D1 BNIP3 SPTSSA BEND4 CCT8 IARS1 ASS1 SHOC2 ATP5IF1 MATR3 CASP6 RAB2A TRIM44 ITGB1 OSBPL8 RDH11 CXADR CDK4 RAP1B CEP170B PMM1 CGGBP1 FGFR2 SYCE2 PMEPA1 IQGAP2 ADAM19 MYO1E CLN8 SELENOK GLUL HDLBP ATG13 TMEM79 RPS27A TRH UQCRB MOV10 FXYD4 PGM1 SRP9 PLA2G12A SLC35G1 PAQR4 ABHD17C KDELR1 ATP6V1E1 ARF1 PDPK1 MLF2 SELENOW PGD DIDO1 MAP1LC3A ALKBH6 MSN MRPL39 MTA3 KDM5B NAA10 GSTA4 WFDC2 TMEM39A IER3IP1 RCN1 PTGR1 ZFP57 MYH10 TERF1 STAG2 CNNM4 AGTRAP RIF1 CCDC42 SULF2 ZFYVE21 SPINK1 CALR SLC30A4 SHTN1 RRAS2 TDRP HSD17B12 ATXN7L3B FBXO31 CDK2AP2 SLC4A5 POLE4 PGAM1 MIER3 SSR4 TJP1 CCDC107 TMEM125 PSMG4 DDOST GLTP EXOSC4 TMOD3 KLF2 FSCN1 RUVBL1 TEX10 SUMO3 NDRG1 MYL11 PSMB4 ATP6V0A1 B3GNT7 TXNDC17 TMED5 BRI3 PDHB PACSIN2 DAB2 GCA RER1 IFT52 SLC40A1 ZNHIT6 AURKC CLIC1 ACP6 MGST3 NUCLEOLIN ARHGAP31 LRPAP1 B3GALNT1 SNRPE NSMCE2 SHMT2 SLC44A4 UBE2F TMA7 APPBP2 URM1 PRUNE1 SDC4 MPDU1 CDC5L EI24 PPA1 RPL3 MSH2 CYSTM1 PLET1 CDC42 PI4K2B OAT AVPI1 SAP18 SAT1 ALKBH7 WNT6 EPB41L5 PLA2G15 ZNHIT3 PDIA6 ST6GALNAC2 ATP6V1B2 GABBR1 PLEKHF2 TMED1 TLN1 HSD17B14 RAB11A USO1 ROCK2 SPRYD7 NONO ECHDC2 TMED7 RAB17 ZNF428 LRRC58 WWTR1 ARL14EPL PGAP2 PYCR2 HDGF EZH2 CEBPG WEE1 UBE2D1 MYC PYGB GRSF1 METTL5 PELP1 SLK GNG2 EOMES TM7SF3 CHD7 CRIP2 SLC35F2 LGMN GINS2 ADH1A RAB8A MSL3 DHRS4 ARPC2 MORC1 RNF213 LDLRAP1 OCLN NUDC YWHAG CLDN7 EIF4E2 AEBP2 RMND5A COPRS ZNF296 KLF6 SLMAP RIN3 RRP1B PSAP MRFAP1 TFRC MAD2L1BP ANXA3 TWF1 TACSTD2 XRN2 LARP4B DNTTIP2 SRF ANGPTL4 NIT2 ARL6IP1 FN1 MPRIP DNAJB6 SPARC SNX3 BHMT ERRFI1 RPN2 ST3GAL4 F2R RPA2 KAT6B HIRIP3 ENDOG CA4 SEC22B PPP2R5A CRYGD NHP2 SRI KLF4 CUL5 POLG REST UBE2Q2 PDLIM1 PGK1 EPB41 LEF1 LRRFIP1 ENTPD1 AKTIP FOXA2 EPS8 SYS1 TSPAN8 HOMER2 PIP4K2C DIAPH3 MAP4 VAPA DAZAP2 SMAD2 SNRPN ATP6V0B GNAS UBB CDK9 RAB1A MT1G FBRSL1 CCDC50 TOPORS SOX17 MTF1 MCM3 RAB3IL1 MAGED1 AP2A2 SLC38A1 GATA3 IFITM2 SOAT1 EMC7 CHAF1B NINJ1 MYO7A TET1 ANKRD11 SATB1 RABGGTB CPOX L1TD1 UPP1 TXNDC12 BAZ1A EPHB3 MARCKSL1 WDR1 TMEM144 STK38 P4HA2 EDEM1 SEC63 COPS4 PRKCZ UBE2A ZNF48 UHRF1 BLVRA SNRPA TFPI PDLIM5 MOGAT2 RFC3 MYO5B ATP6V0D1 MBNL2 EED SLC34A2 MIB2 CHMP4B NPL SLC7A6 DNAJA1 BAG2 TFAP2A PPAT CORO1C SRRD HM13 EHD4 HSPA5 RAMP2 EEF2KMT FZD5 SF3B1 MCM6 SOCS2 ZFP1 RAC3 TIAM1 TOR2A PDPN PURB HIC2 ILF2 DAB2IP TRIM28 SIGMAR1 GPR137B FLRT3 PGAP1 DNMT3L SEPHS2 TMEM222 ADGRL2 ACTR3 CDX1 REEP5 KLF5 GSC HSPE1 PHLDB3 AQP3 LLGL2 SFXN1 SHF SUCLA2 TNFRSF8 KDM3B RASSF1 COX7B COLGALT1 SLC6A14 MYL12B RNPEP INSIG1 MAT2B FAM120A PTTG1 SNX1 RAP2B LASP1 OTX2 WIPF1 GTF2H5 LARGE2 FRK SMIM1 GDF3 DPY30 IL17RE RPP25L TMEM208 NUS1 HMGCR ANP32A PRR13 SCT GLRX MOB1A MRAS PSMB10 AIF1L CPNE3 LIN7C POU5F1 SMAD7 S100A14 PSMB2 FKBP9 CRYGC RCC2 HEXA CUTA NUSAP1 SLC1A5 COMMD7 IFFO2 UBR3 TMEM9 PSMD13 GALK1 PTGES GPX2 COA5 SEC62 CTSZ NPTX2 IER2 MNMIP1 DUSP9 DDX39B MEP1B SIRT2 CBX6 MBP PTPRF G3BP2 COX8A ZFP36L2 ATF2 LETM1 ELOVL1 RASSF8 GSTA1 AMACR YWHAH IFT46 CBY1 DUSP3 SMTN EIF4G2 RFX2 ATG16L2 NAGK PWWP2B SMIM14 UQCRQ FABP5 EBPL PPFIBP1 TMEM150A ADPRH MYBL2 CDYL2 MAN1A2 DTD2 IGFBP2 ATP2B1 ZNF219 COPA CITED2 ERAS RNF138 TFAP2C RUNX1 STX3 DKK1 EIF4EBP1 VGLL4 AGFG1 ANXA7 TRIML1 EHD1 ZNF706 TMED2 SOX2 SMPDL3B XRCC5 EFNB1 DYNLL1 DNMT3A SLC35E4 TUBA1C CAND1 RCN3 CAP1 CLIC6 GRHL1 PPM1L MCM2 PLAC1 GATA2 MGARP PERP FBXO6 MIEN1 COMMD4 SAAL1 NMT2 STT3A IRF2BPL PPFIBP2 TOP1 FGF3 ATP6V0A4 NUCB2 TMEM231 KDM3A CMTM7 CTDSPL VCL SMIM20 TCF20 LRP2 APOM LRRC59 BOK ZDHHC2 NUP43 PTTG1IP MGAT2 SOD2 FAM25C PRDX1 SH3GLB1 NID1 TMEM126A SNAP91 BBX USP9X POGLUT1 MIS18A SNX5 GART RPAP1 PRKAR2A ATP6V1G1 LIMCH1 PFDN2 CLSTN1 TMPRSS2 NDUFB4 AHCY EXOSC8 IRX3 TMCO1 SAP30 TCP11L1 DUSP4 NHSL3 SOX7 GATAD1 PPAN PMM2 LAP3 HSD17B6 MYH9 ZMAT5 MRPL15 HAS2 GLUD1 TMEM9B CAPN2 LEFTY2 SEC61G FGFR4 DNAJC8 TBPL1 HMGB3 ASH2L DPP4 CD2AP PDCD6IP ZFP42 CASP3 ATG101 ULK1 ST3GAL6 ANKRD33B BCAP31 PNPLA6 RAN TOMM5 NEDD4 GM2A PCOLCE2 TAGLN2 MNAT1 TRABD SNX6 RPL18 GIPC1 MCM7 RPL5 KCNK6 PKP2 ZYX CEP57 SUMO1 CLCN5 TBX20 ITGA6 ACTN4 CLDN3 BASP1 RAP2C BCAT2 TGIF1 ARHGAP9 HMCES GAK COL4A2 MPP1 VAMP8 CDCA5 ASB13 MYO1C SHKBP1 TMEM160 RPS3 MYADM TRIM71 SUPT4H1 SNRPD1 ERBB3 SCAND1 EPN3 DCBLD1 PRDX6 DCAKD KNOP1 B2M CNOT11 CYP51A1 BIRC5 SOCS1 HAX1 CSF3R ELOVL7 NUMA1 KLHL2 CTNND1 OOEP MAST2 SFMBT2 COQ7 FKBP5 EMB KIF1C DHX40 NEDD4L LMAN1 TMEM263 RND3 RPL10L PTPN14 CACYBP ISYNA1 HSPD1 PRELID1 FAM107B YWHAE UPF3B TTR CMTM8 RBMXL1 ST13 ZNRF1 AS3MT PPP1R18 HAUS1 SMAGP MGLL LDAF1 EMP2 SRGN CHCHD10 HSPG2 UXT BEND5 AKAP12 SSR1 TUBA4A EBP RALGPS2 APOBEC3H ENO1 VIM MAPK1IP1L CFL2 NCOR1 LRR1 BAIAP2L1 EXOC6 PPP1R3B PRAF2 COPB1 PARD6B DNAJC10 MPPED2 PLEKHA4 DPPA2 SLC15A2 PEX13 GADD45GIP1 BLNK ACTR2 LATS2 WASL BCKDHB SARNP HILPDA KRT8 PPM1A GATA6 RPS4X CBS TPST1 PPARGC1B ID2 UBXN2A ARHGAP22 LCP1 LRRC2 KRT19 LITAF TUBB HNF1B FBL NUAK1 ZIC5 PPP1R14D BRI3BP RASSF7 TMEM54 WDR18 CSRP1 EIF2S2 CKB VKORC1 CDC42EP3 CISH WDR76 STMN1 FURIN PCBP4 CYP26A1 POU2F3 CTSH SETX ZW10 DCAF12L1 TXN2 TAF7 FUCA2 GATA4 SGK3 IQGAP1 CRYAB PPCS SORD CHTOP ATP1A1 SLC2A3 ASNS BAX CLIC3 ICAM1 COL4A1 WDR72 EDF1 DIABLO CLTB PHLDA1 ANAPC10 FAM234A SLC39A2 TANGO2 SSNA1 CREB3L2 RBBP4 CFC1 WDR43 FRMD4B MAPRE2 KRT7 TMEM256 PRSS8 PHGDH ZC3H7A SFRP1 PTPRA NDFIP1 TMED10 FAM162A TIMP3 POLR2I AQP9 NFATC2IP NHERF1 TNPO1 MOSPD1 BAZ2B HHEX TM9SF3 UNC119 ST14 GPX4 PSMA2 SYCP3 NCBP1 TAX1BP3 RNF208 ACTR1A ZNF532 TMEM33 CDIPT DOK4 SFN KAT2B ABCA3 H3-3B NXN TST SMPDL3A SYNGR2 TBC1D10B ARF5 EFNA3 ME2 SYCN MRPS24 MEF2D SND1 S100A6 NEU1 RFC5 APOE SLC6A13 CEP55 PPP1CB TPI1 FRYL DDHD2 CAPG LAMP1 MORF4L2 RPL7A ARHGAP17 KMT5A VRK2 DIAPH1 ADORA1 RAB15 CDK14 BRWD3 COX14 CTSL STARD7 UQCC2 HSF2BP TMEM109 CRIP1 THOP1 SNAPC3 TUBA1A AQP8 ARHGAP1 HLA-DOA HSP90B1 GPN1 FLII NHERF4 CENPH ENOX1 LAMTOR1 RBM25 GTF2E2 ALPG UBE2E1 NUBPL GCSH B4GALT6 DCUN1D5 PSMB1 SLC6A8 CLDN6 TRIP6 CISD1 TEAD1 UBE2L6 LSM4 SRM SLC46A1 TMSB4Y TPM1 HIKESHI ESRRA AP4S1 SMIM30 ITM2B GJA1 MDK AK7 WNK2 LAMA1 POLDIP2 CALD1 PARK7 TMEM191C PSMB3 PDIA4 PON2 NECAP2 FAAH TRAM1 QDPR PSMG1 PLEC SDF2L1 SSBP1 FYRD1 DNAJB11 FDX1 CDC34 NDUFB7 GDAP2 AKT1 PRKCI SELENOM YWHAQ CNN3 TXN DERL1 PKM MTG1 P4HA1 STUB1 USP7 CBL PML CACNB3 AFDN

Column: 41556_2025_1642_MOESM7_ESM.xlsx-supt5_Human_MP_DEG-gene
Genes (263): SPTLC2 EGLN3 LYPD3 NET1 KHDC1L GDF15 GABARAPL1 HSD3B1 TUBA1C SGK1 LGALS16 SNX2 RHOBTB1 YPEL5 SLBP HMOX1 MAP3K8 GAST SMPDL3B CDX2 NCOA3 ZNF292 SLCO4A1 KATNBL1 DAB2 P2RY6 CYB5R1 AHNAK DDB1 VCF1 LARGE2 ISYNA1 EIF2B2 PPT1 HBP1 NOS2 LGALS3 CD274 ZFAND2A TINAGL1 UBE2H PDLIM1 FDFT1 SP6 BZW2 FABP3 MXD1 PDLIM2 PGC NUCB2 SNX8 MRPS2 TNFAIP3 CCKBR ANXA3 CAV1 ERVW-1 FST ZNF277 NATD1 GREM2 ERBB3 PLPP3 GLIPR2 OVOL1 QSOX1 S100A11 CD63 MLLT11 RGS16 HOPX CAST WWTR1 LRP2 PRR9 FEZ2 SLC38A1 RP2 GJA5 PHLDB3 IFITM1 PTGES CSF2RA GRHL3 CDC42SE1 GRAMD2A CRIP1 DNMT1 PRXL2A TIMP4 S100A6 SLC12A3 KRT23 TMPO PLK2 LIN28A BASP1 NF2 HSPB8 NFE2L3 GRAMD2B TRPV2 LRRFIP1 MYO1E GALNT10 S100A16 PEG10 PALLD SARS1 GPRC5A CSF3R IFRD1 MED12L PGF ITGA5 ERRFI1 ATP6V1B1 CLEC1A CBLB EPHB4 ERVFRD-1 MUC15 KRT7 AGL SERINC3 NRP1 SLC20A2 TDRP LCP1 TFEB RGL2 ANXA1 EMP2 ZFP36L1 SLC40A1 PTN WSB1 DPPA3 KLF5 TAGLN2 CD53 PDHA1 DNAJC15 HEXIM1 DUSP5 GSE1 SPTBN1 PPM1B BNIP3 PAPOLA CYP11A1 STMN1 ZCCHC8 F11R PHKG2 TMEM154 ELOVL6 CDC42EP1 PAGE4 ST8SIA4 LGMN UGCG S100A10 CYRIA MYO10 SMOX ERVV-2 DSC2 PSMC4 NR2F2 RRM2 SLC38A2 PPP1CB NPC2 FYB1 MAP4 CCR7 PLEKHF1 MACIR CYP19A1 PDGFA NR6A1 ADM TUBB4A PLA2G15 CTNND1 TLE1 MSX2 SDC1 SERPINB9 MGAT1 B3GNT5 ACAA2 EIF4G2 GOLGA7 BAG3 SMARCA2 ZNF750 EXO1 GCM1 HIP1 NECTIN4 DLC1 ELMO1 ATP5MC2 TYRO3 BHLHE40 MID1 CALM2 NHERF1 FIP1L1 ALAS1 RFK C6orf132 HDAC5 NABP1 ACTG1 PLD3 MDM2 PID1 SLC2A1 TEAD3 GSK3B TREM1 VGLL1 ACSL3 DLX5 STS EMC7 CEP85 SLC7A6 GLRX GNA12 FHDC1 H1-0 MRGPRX1 CMTM6 PLIN2 SGCB S100A13 AIF1L LYN ERVV-1 CTNNB1 HK1 CDKN1C DLG5 SRM TINCR PLXNA2 DNAJB9 GRHL1 CYC1 KIAA1217 CCNE1 AK4 MPP1 CGA CTSV WARS1 S1PR2 PELO SLC29A1

Column: 41556_2025_1642_MOESM7_ESM.xlsx-supt5_Human_Gpig_Mouse_ov_DEG-GeneName
Genes (58): GSE1 NABP1 SLBP RRM2 TPM4 DNMT1 ELMO1 TOMM5 LY6E PLK2 GLIPR2 RACGAP1 SHTN1 SMPDL3A B3GNT5 MPP1 EGLN3 TDRP CCNE1 PRDX1 SLC25A4 TOP2A HSPB8 CMKLR1 NUCB2 GATA2 TNFAIP3 EZR ISYNA1 SLC40A1 BASP1 ANXA1 SRM EMP2 BZW2 HOPX NR2F2 ALDOA SLC1A5 LCP1 MYOF PLA2G15 TAGLN2 OVOL1 PAPOLA TFAP2A PTGES DUT SPTBN1 ERBB3 C1orf21 NHERF1 MYO1E ZFAND2A HK1 FABP3 GALK1 PREX1

Column: 41556_2025_1642_MOESM12_ESM.xlsx-sup_table_10-Unnamed_0
Genes (16): GATA3 CDX2 POU5F1 KLF17 TJP1 NR2F2 GATA6 YAP1 PRRT2 SPIC SOX17 GATA4 OTX2 PARD6B NANOG SOX2

Column: 41556_2025_1642_MOESM14_ESM.xlsx-Supplementary_Fig_3_human-Gene
Genes (22): RBPJ NANOG SOX11 SALL2 ESRRB GBX2 KLF4 TCF3 SFRP2 DNMT3B OTX2 TBX3 POU3F1 FGF2 POU5F1 NODAL PRDM14 TFCP2L1 SOX2 KLF2 ETV5 KLF5

Column: 41556_2025_1642_MOESM14_ESM.xlsx-Supplementary_Fig_4c-gene
Genes (176): CSNK1D PIAS2 GYS1 ATF2 DUSP3 F2R YWHAE ITGAM FGF3 LAMTOR3 TGFB3 CASP3 CCND1 LAMC1 RAC3 CCNE2 DUSP6 MAX SMAD7 VASP HSPB1 STMN1 IGF1 PPP2R5A YAP1 LEF1 TCF7L2 MAP3K4 PDPK1 SGK1 WNT6 SOX2 PARD6B IL6ST COL4A1 FGFR2 LLGL2 RRAS2 GSK3B EIF4E2 PIM1 MCL1 ACTG1 CDK4 PPP1CB CSF3R SOCS1 PLA2G4F MRAS RAC1 LATS2 ACTB CACNA2D2 PFN1 FZD5 PRKCZ FN1 TEAD3 CDK2 TLN1 HSP90B1 BMP2 SRF ITGA6 MOB1A CREB3 PAK1 COL4A2 LPAR2 BMP4 FLNB BCL2L1 NF2 ITGB6 YWHAH ADORA2B ITGA5 KRAS JAK1 CDC42 AJUBA TIAM1 DUSP5 CREB3L2 THEM4 GNB2 ITGA7 LAMA4 GNG5 EFNA3 CACNB3 YWHAG SMAD2 CTNND1 FGF10 ID2 CISH FGFR4 WNT3 CALM1 CCND3 TEAD2 AKT2 PPP1CC PAK2 TNFRSF1A GNAI1 MTOR EIF4EBP1 FGF4 CDC37 EPOR TEAD1 MAPK3 TEAD4 WNT7B PPM1A LIMD1 DUSP4 RAP1B JUND CALM3 RASGRP2 ITGB1 BMP6 ITGAV LIFR PGF PTPN2 WWC1 PDGFRA GNB1 RXRA MAPK1 AKT1 SGK3 CTNNA1 CDH1 CTNNB1 STAT3 PRKCI YWHAQ HSP90AA1 RALB LAMB1 GNG2 CCNE1 SOCS6 MYC SERPINE1 MAP4K4 RASSF1 EFNA4 MAP4K1 INSR PLA2G4A PARD3 GNAI2 MAPT CALM2 CDK6 DUSP16 LAMA1 AMOT ID1 TCF7L1 WWTR1 BIRC5 EFNA1 G6PC3 SPP1 DLG3 FGFR1 SIPA1L2 NFKB2 DUSP9

Column: 41556_2025_1642_MOESM14_ESM.xlsx-Supplementary_Fig_9b-Gene
Genes (615): GSK3B CD81 EIF2B2 SUMO1 S100A16 RBM47 NUCB2 SMPDL3B CDC14A SP1 IRX3 SUSD3 ADAMTS9 ABHD5 S1PR2 CTSA ERBB3 PTPRF HS3ST3B1 TFCP2L1 DLC1 NOS2 PRDM1 FDFT1 PDGFA PIP4K2C KRT7 CBX2 DST POU5F1 TEAD4 TINAGL1 ESS2 PTPRE LGALS3 NHERF1 RGL2 RALB KIF3A MAFG DLG5 SLC25A37 KATNBL1 CCR7 DNAJC10 GORASP2 HPCAL4 CEP85 CNNM4 SNX2 ALPL CUL5 ATXN7L1 STAT6 SLC30A1 MYO1C MFSD2A CDC42EP1 MYOF RARRES1 RMND5A GALNT10 SLBP CD82 EZR MCFD2 CDKN1C BTG2 CTSV NR2F2 TMEM120B RP2 E2F1 EFNB2 SHTN1 CPM RGL3 LGALS2 RHOU RPS6KA5 PSMB3 JPT1 HBP1 AKIRIN2 ILRUN RRM2 GRHL3 IL13RA1 CLN3 PLEKHO1 PSMA5 HDAC5 PLEKHF1 RAP1GAP PAPOLA FABP7 PAIP2B GOLGA7 FNIP2 NUAK2 PLA2G4A IGFBP2 NET1 OSBPL5 SLCO4A1 ADSS2 TLE3 CTNNB1 ITGA7 SLC15A2 SC5D NQO1 MBOAT2 NECAB3 LZTS3 B3GNT5 TIMP1 MT1F PTGES PLOD2 ADAP1 ETFB GABARAPL1 HILPDA CDK2 ZFAND2A FAM193A MDM2 CLIC1 DNAJB9 TNFRSF21 CHD7 GLUL SLC3A1 TMEM154 SARS1 LRRC32 RXRA SNX8 ADIPOR1 SLC25A5 BCAP31 HMOX1 PLS3 OVOL1 TAF5L SLC25A4 PRXL2A CYSTM1 ARL8B TSG101 MLLT11 H1-0 PLA2G15 PNPLA8 LYN RBBP6 EHD1 PKP2 HK1 EEIG1 PRDX2 DNAJC15 RPS6KA3 ARF1 NIN RNF19B SLC20A1 SERTAD2 DUT GCNT1 SLC3A2 YES1 SLC6A6 APLP2 HS3ST1 FRMD6 RNF34 PTGIS DSP DHRS3 ISYNA1 NAV1 ZC3H12D SYNE3 GRAMD2B EXO1 TMPRSS11F RIPOR2 LYPD3 TOMM5 RABAC1 TOB1 PPT1 PLEKHH1 TPM4 LGMN FKBP1A GNA12 TMEM131L HERPUD1 S100A11 TUBB4A EMC7 PLEKHG2 ATP1A1 YWHAE NUCB1 ATP5MC2 ALDH8A1 MYO1E CD274 CD9 QSOX1 CLDN3 ADA FOXN3 MAP3K8 CDC6 BAIAP2 BRD1 CTNND1 ACOD1 NHERF4 E2F7 EMP2 PELO LRPAP1 AIF1L DDB1 BCL6 LCP1 ZNF277 EXOC3L4 ARHGAP31 C1orf198 NUP37 DLX5 PNPLA3 CD47 GPRC5A SFN BCAR1 ST3GAL4 RCN1 TALDO1 TMPRSS11E PHKG2 ANXA3 RTN2 TRIB1 ARHGAP29 STT3A PPFIBP1 PECAM1 EOMES MRPL55 GRAMD2A FST NID2 IL6ST NABP1 TAF4B NARF SLC40A1 MOSPD1 CMTM6 ADAM19 DUSP6 KMT5A GREM2 BASP1 RAB18 YTHDF2 E2F8 EPB41 FABP3 GPX3 SPTBN1 GLRX FYB1 CMKLR1 SLC29A1 SMARCAD1 GCM1 NATD1 VASP ATF7IP RIMKLB TCF12 TNFAIP6 SLC34A2 SLC25A1 BCL2L1 MYO10 TYMS GMEB2 EXOC3L2 NADK SERINC3 TTYH2 SLC2A1 SLC25A23 FLVCR2 ZBTB10 VCP FAM110B LRRC1 NYAP2 SLC35A3 ARPC5 NUPR1 NME2 SMAD7 CD24 MAGI3 BHLHE40 PKIB CNDP2 CDC42SE1 MPP7 TIMP4 DLL1 CD34 SMOX CDH1 HYCC1 ABCC4 GALNT1 RFK SCARF1 WWTR1 HSPB8 SP6 FAM13A FAM89A CLMN GINS2 PSAT1 DAPK2 GLIPR2 AHCYL2 CCDC125 GSE1 DGCR2 TMEM33 ITIH2 TFAP2A PROM2 KIF13A EGLN3 BLVRA CDX2 LMTK2 ERI1 ASAP2 CNR2 SIRT2 SPTLC2 CARS1 TFAP2C PRKAR1A TSPAN33 GCNT2 GSTP1 RAPH1 ARHGEF28 GPX8 EFS KDM1B PIM1 SRM PIM3 SMARCA2 PGF TNFAIP3 CBLB FHDC1 KRT23 CD63 NRP1 PLD3 HIP1 PIAS1 TGFB3 PACSIN2 CRELD2 TFEB SLC22A17 PRKCZ AKT3 SASH1 CD200 PREX1 ARG1 TPMT PRDX5 PCDH1 GALK1 RNF4 YTHDC1 ITGB1 GTF2B FNDC3B GLCE NR6A1 PLXNA2 SLC1A5 KAT5 MT1A SYPL1 SMPDL3A KLF5 YPEL5 TMEM229B BANF1 DNMT1 CYP17A1 SUPT20H WNT10A ANXA1 IPPK CAMKK2 STC2 RACGAP1 CCNE1 ACAA2 ZFP36L1 FBXO11 USP2 PARVB CALR PDE3A TJP1 NF2 TLE1 TMPO PDLIM1 GRHL1 ADM PLK2 SNRK SLC27A2 TEAD3 ZBED6 MYO18A KRT80 LARGE2 ITGA5 VAMP5 NFE2L3 ALAS1 B3GNT2 TPRA1 MGAT1 CUBN PLEKHD1 RXRG RIPOR3 MAB21L3 ZBTB18 SGCB MXD1 NUDT22 EPHA4 F11R MSX2 CTTNBP2 RCOR1 CHCHD2 ATP2B4 SLC20A2 ACTG1 TOP2A NECTIN3 ASCL2 NPC2 PDGFB TOP1 FUCA1 SLC7A6 PAK1 IER3 ADGRG6 WSB1 PRPS1L1 SPTSSA ATOX1 NEDD9 SNN PPP1R15B LHX1 ST8SIA4 CYB5R1 PTGS2 PARPBP CYB5B CCNYL1 MDH1B ELF5 TDRP APPL2 TXNRD1 PPARG BNIP3 XIAP CCNG2 CD164 STMN1 IDH1 ELMO1 ITGB6 KCTD6 KIAA1217 CDYL MRPS2 FEZ2 ZCCHC8 ANXA7 UGCG VAMP8 RAB43 PSMC4 WARS1 HEXIM1 OST4 GFPT2 UBXN4 HIC2 KPNA4 PPP1CB S100A13 NPHS1 DOCK7 LSM14B HAS2 MAX CDC42EP3 AGL PSMB1 ZNF292 GNAI1 BAG3 YWHAZ PRDX1 ERRFI1 DUSP4 ATAD5 TRPV2 ERH BZW2 SLC38A2 PSEN1 C1orf21 ARL6IP5 DNAH11 PALLD SLC38A1 DUSP5 CHAC1 RIN1 NGLY1 NSD3 ZFP36 EIF4G2 ACOX1 SDC1 RGS3 MAP7D1 PIK3R1 SEMA6A SHE LRRFIP1 P2RY14 RHOQ WNT6 MPP1 ELOVL6 TYRO3 KCNE4 ASF1A UBE2H NHS GNG12 GALM SUSD6 SPAG4 AK7 EPHB4 KIT GATA2 TOMM6 NR4A3 ITPRIPL2 ZFY LY6E DSC2 ACSL3 TAGLN2 NCOA3 BTG1 SGPL1 NHERF2 RGS16 AIF1 TET2 SLC43A2 ATP2B1 ALDOA PLEKHA2 SPMAP2 RNF10 FBLN2 MOB3C DCBLD2

Column: 41556_2025_1642_MOESM14_ESM.xlsx-Supplementary_Fig_10-Gene
Genes (65): DNMT3L CGA TFAP2C ZFP42 TGFBR3 PDGFRA PRSS3 FOXA2 SOX17 CSF2RA TP63 CDH1 PRDM14 TEAD1 FGFR4 IL6 DLX5 POU5F1 FGFR2 UTF1 POU5F1B GATA4 ELF3 DNMT1 ARGFX OTX2 SOX2 FGFR1 SPIC IL6R KLF11 CDX2 GATA2 IGF1R TFCP2L1 NR2F2 TGFBR2 ZSCAN4 PRDM1 HEY1 GATA6 NANOG TGFB3 TEAD4 YAP1 LAMA4 PPARG IGF1 VEGFA GATA3 KLF17 KLF4 LEF1 TFAP2A DAB2 FGF4 PDGFA SNAI1 DUXA HEY2 PGF PITX2 DLX3 BMP2 IFI16
